Paper: PMC12456479
Source: Rummagene, which extracts columns of genes from supplementary tables. Genes are given as human symbols even where the study used another organism, and not in the table's order.

Column: og9-2-e066.nxml-Table_2-Gene
Genes (8): RNF114, RIMS1, SYNE1, CBL, CHRNA9, TSPAN14, CRYZL2P-SEC16B, CCDC88C
